Paper: PMC11345674 (part 4 of 5)
Gene lists read by software from the paper's tables and supplementary files (Rummagene). Names were converted to human gene symbols, whatever the organism studied; row order is not kept.

Column: crc-23-0493_supplementary_table_5_suppst5.pdf-262-Unnamed_0; crc-23-0493_supplementary_table_5_suppst5.pdf-263-Unnamed_0
Genes (63): ABR, ACTC1, ADIPOR1, ADPGK, ALDH4A1, AMFR, ARHGAP27, ATP13A2, ATP6V0D1, BTG2, C16orf86, C1R, CARMIL2, CBR3, CCDC107, CCDC117, CCDC17, CES5A, CHAF1B, CHCHD6, CLDN14, CTBP1, CYB5R1, EFCAB14, FAM131B, GNE, GPBP1L1, HK2, HLCS, ISL2, LYPD5, MED8, MORC3, NAE1, PADI4, PGLYRP3, PLA2G4D, PSKH1, PSMB4, PSMD4, PTMS, RGL4, RGS12, RSPRY1, SCUBE1, SIM2, SPMIP8, SPON2, SPRR2G, STARD9, TCHH, THEM4, TMEM69, TPPP3, UBR1, ZDHHC1, ZFYVE28, ZNF221, ZNF222, ZNF230, ZNF233, ZNF235, ZYX

Column: crc-23-0493_supplementary_table_5_suppst5.pdf-264-Unnamed_0; crc-23-0493_supplementary_table_5_suppst5.pdf-265-Unnamed_0
Genes (66): ABCG1, ADAMTS13, AGPAT3, ANKLE1, ARHGAP35, ATAD3B, BSDC1, C21orf58, CACFD1, CALM3, CBS, CCDC28B, CFAP410, CILP2, CLDND2, CPAMD8, CSTB, DFFA, DIP2A, FTCD, G6PD, GAB3, GATD3, GPSM1, HSF2BP, ICOSLG, IQCC, ITGB2, KALRN, LRRC3, LSS, MCM3AP, MIX23, NDUFV3, NR2F6, PCNT, PDE9A, PDXK, PIERCE1, PKNOX1, PRMT2, RALGDS, RRP1, RRP1B, RSPH1, SLC2A6, SLC37A1, SLX9, SPATC1L, SSU72, TFF2, TMEM234, TMPRSS3, TNFRSF13C, TRAPPC10, U2AF1, UBE2J2, VAV2, VMA21, WDR4, ZBTB8A, ZNF208, ZNF362, ZNF66, ZNF714, ZNF761

Column: crc-23-0493_supplementary_table_5_suppst5.pdf-266-Unnamed_0; crc-23-0493_supplementary_table_5_suppst5.pdf-267-Unnamed_0
Genes (64): ADAR, ANO10, AZGP1, BRSK1, C19orf47, CCDC12, CCR5, CFAP157, CHTOP, COX6B2, CPSF4, CRTC2, CXCR5, CYP3A4, CYP3A7, DEDD2, ENTREP3, FDPS, FGFR4, FLAD1, GPATCH4, HIPK4, IER2, IL6R, JAML, LMNA, LY6E, LY6K, MED27, MPZL3, NACC1, NBEAL2, NEK8, NLRP4, NLRX1, PAQR6, PCSK7, PKN3, PLPP7, PMF1, PPP1R35, PTGER1, PTH1R, RDH13, RUSC1, S100A1, SAFB, SHC1, SHKBP1, SIK3, SLC25A44, SPTBN4, TAOK1, TLCD1, TONSL, TOR2A, UBE2Q1, UBQLN4, VPS11, VPS28, ZBTB7B, ZDHHC12, ZER1, ZNF394

Column: crc-23-0493_supplementary_table_5_suppst5.pdf-268-Unnamed_0; crc-23-0493_supplementary_table_5_suppst5.pdf-269-Unnamed_0
Genes (64): ABCF3, ACOX1, ALDH16A1, ALKBH4, AP2M1, ASB16, BDH1, CCDC116, CELF5, COL26A1, DBF4B, DMKN, DVL3, EMC10, FAM171A2, FBXL13, FBXO27, FDXR, FMNL3, FOXH1, GRIN2C, IKZF3, ITGA5, IZUMO2, JOSD2, KASH5, LARP4, LRRC14, LRRC56, LRWD1, MAML1, MFSD12, MGAT4B, MPP3, MRNIP, NAGS, NAPEPLD, ORAI2, PCYT1A, PGAP3, PLCD3, PLXDC1, PPP1R16A, PRPSAP1, PSMC2, RACGAP1, RAVER1, RECQL4, RPL8, SAP30BP, SH2B2, SHANK1, SIGLEC11, SQSTM1, SRSF2, TAMALIN, THAP8, TMEM143, U2AF1L4, YDJC, ZNF333, ZNF382, ZNF385A, ZNF577

Column: crc-23-0493_supplementary_table_5_suppst5.pdf-270-Unnamed_0; crc-23-0493_supplementary_table_5_suppst5.pdf-271-Unnamed_0
Genes (66): ACOT11, ADCY9, AMDHD2, ASRGL1, BCL6B, BICDL2, CCDC78, CCNF, CLPB, CMPK1, COA7, CXCL16, CYB561A3, CZIB, EIF4A1, FGF11, FGF19, FLYWCH2, GMEB1, IP6K3, JMJD8, KLHL21, LBHD1, LEMD2, LRP5, MAGOH, MED11, NEU3, NOL9, NTN3, NXF1, PAQR4, PARS2, PDZK1IP1, PLPP3, POLR3K, PRKAA2, RPL26, RPL29, RPS6KA4, SAXO4, SENP3, SHANK2, SLC25A45, SLC45A1, SNRNP25, SPC24, SPSB3, STX5, SYCE2, SYVN1, TAF6L, TAL1, TBC1D24, TEDC2, TPCN2, TTC9C, UBXN1, USP24, WDR90, ZFPL1, ZG16B, ZNF653, ZNF75A, ZSWIM5, ZYG11B

Column: crc-23-0493_supplementary_table_5_suppst5.pdf-272-Unnamed_0; crc-23-0493_supplementary_table_5_suppst5.pdf-273-Unnamed_0
Genes (66): ADGRL4, AGL, AK4, AKNAD1, AKR7A3, ARPC5, ATXN7L2, B3GALT2, C1orf52, CADM3, CAMK2N1, CTRC, DHRS3, DIRAS3, DNAI3, DNAJB4, EEIG2, EXTL2, FAAP20, FBLIM1, FUBP1, GBP2, GBP4, GFI1, HENMT1, IL23R, JAK1, KCNT2, LAPTM5, LRRC38, LRRIQ3, LZIC, MATN1, MEGF6, MXRA8, MYSM1, NEXN, NFIA, NHSL3, NLRP3, NTNG1, OMA1, PDPN, PEF1, RAVER2, RBBP4, RBP7, SCNN1D, SDC3, SELENON, SLAMF9, SLC25A34, SLC30A7, SNX7, SYNC, TM2D1, TMCO4, TRIM58, TSSK3, TYW3, UBXN10, USP1, WNT4, ZNF281, ZNF326, ZNF496

Column: crc-23-0493_supplementary_table_5_suppst5.pdf-274-Unnamed_0; crc-23-0493_supplementary_table_5_suppst5.pdf-275-Unnamed_0
Genes (64): ACP6, ARL5A, ATF3, AXDND1, B3GALNT2, BPNT1, BROX, C1orf115, C1orf74, CAPN2, CCDC138, CFAP36, CLHC1, CNST, DDR2, DENND2D, DISC1, DPY30, DUSP19, FBXO41, FCAMR, FCGR3B, FCMR, FCRLB, FLVCR1, FRZB, GARIN4, HAAO, IER5, IGSF8, IL20, IL24, KCNF1, KCNJ9, KLHDC9, LRATD1, MAIP1, MAPKAPK2, MEMO1, MRPL55, NBPF20, NCSTN, NUP35, PEA15, PEX13, PEX19, PIGR, PPP1R21, PUS10, RBM15, REL, RFTN2, SANBR, SLAMF6, SLC66A3, SLC9C2, SNED1, SPATA17, TFB2M, TRIM17, TYW5, VANGL2, WDR26, WDR64

Column: crc-23-0493_supplementary_table_5_suppst5.pdf-276-Unnamed_0; crc-23-0493_supplementary_table_5_suppst5.pdf-277-Unnamed_0
Genes (67): ABRAXAS1, ACTG2, ALPG, ALPP, ANKRD23, ANTXR2, ARHGAP25, BBS5, BNIPL, BOLA3, C1QTNF7, CCDC74A, CCNYL1, CDC42EP3, CFAP141, CGGBP1, CLDN1, COQ8A, CTSS, DCAF16, DHX57, ERCC3, FZD5, GABRB1, GABRG1, GNPDA2, GPR155, H3-3A, HELQ, HIPK1, INHBB, IVL, IWS1, LCE3D, LENEP, LYSMD1, MRPS18C, MSX1, NEURL3, NIPAL1, PACRGL, PAQR3, PBXIP1, PDLIM5, PGLYRP4, PMVK, PYGO2, RNF149, RPRD2, S100A11, S100A12, S100A9, SCNM1, SGCB, SGPP2, SLC16A14, SMARCAD1, SMC6, SPATA18, SPRR2D, SPRR3, STPG2, TGFA, TMOD4, VPS72, VSNL1, WDCP

Column: crc-23-0493_supplementary_table_5_suppst5.pdf-278-Unnamed_0; crc-23-0493_supplementary_table_5_suppst5.pdf-279-Unnamed_0
Genes (65): ADORA1, AIM2, ANKZF1, ARPC2, ATP1A1, AZI2, CCDC141, CCT3, CHCHD4, CIP2A, CLASP2, COL6A3, CWC22, CXCR1, DCST1, DCST2, DPPA2, EFHB, EIF4E3, ELF3, EOGT, FBLN2, FCRL1, FSTL1, GLB1L, HDAC11, ICA1L, IFI16, IGFBP7, IGFN1, INAVA, KBTBD8, KRTCAP2, LMOD1, LMOD3, LRRC58, NAXE, NEK10, NFASC, NUAK2, PDCL2, POGLUT1, PPM1L, PRKCI, PYHIN1, RETNLB, RNF25, RPL22L1, RYBP, SERPINI1, SGO2, SLC15A2, SLC22A15, SPTA1, SSR2, STK36, STT3B, SUCLG1, TGFBR2, TMEM169, TMEM183A, TMEM79, TRIM46, TSACC, YY1AP1

Column: crc-23-0493_supplementary_table_5_suppst5.pdf-280-Unnamed_0; crc-23-0493_supplementary_table_5_suppst5.pdf-281-Unnamed_0
Genes (67): ABHD6, ADAMTS9, APBB2, ATXN7, C4orf36, CCDC158, CCDC191, CCNL1, CD200R1, CDCP1, CDS1, CFAP20DC, CLEC3B, COX18, CRELD1, CXCL1, CXCL3, CXCL5, ERICH6, FANCD2OS, FYCO1, GMPS, GTPBP8, GYG1, HESX1, HPS3, IL17RC, IL17RE, KIAA1143, KIF15, LZTFL1, MTHFD2L, MTMR14, NKX6-1, PCOLCE2, PLB1, PLSCR2, PPM1K, PPP4R2, PRICKLE2, PRRT3, PSMD6, PTPN13, PTX3, RBM47, RCHY1, RMP64, RPL9, RPP14, RYK, SLC4A1AP, SLMAP, SMIM14, SNRK, SPDYA, SPICE1, TGM4, THOC7, TIPARP, TOPBP1, TTC14, U2SURP, UCN, WDFY3, WDR43, ZDHHC3, ZNF513

Column: crc-23-0493_supplementary_table_5_suppst5.pdf-282-Unnamed_0; crc-23-0493_supplementary_table_5_suppst5.pdf-283-Unnamed_0
Genes (67): ABLIM2, AIMP1, APEH, ARHGEF3, ATRIP, BAP1, BDH2, BSN, C1orf50, CAMK2N2, CCDC51, CCR1, CDC25A, DNAJB14, DTX3L, ELP6, ERMAP, EXO5, FBXW12, GNL3, H2AZ1, HEYL, IFT122, INTU, KLF15, LIPH, LRPAP1, LRRC2, MEAF6, MELTF, METAP1, NMNAT3, PBRM1, PGRMC2, PIGX, PLXNB1, POLR2H, PRKCD, RFC4, RFT1, RNF168, RPN1, RTP3, S100P, SENP2, SFMBT1, SGMS2, SHISA5, SLBP, SLC51A, SLC9B1, SLC9B2, SMIM12, SNIP1, SPRY1, TASOR, TKT, TMEM41A, TPRA1, UBXN7, UVSSA, YEATS2, ZC3H12A, ZMYM6, ZNF148, ZNF589, ZNF691

Column: crc-23-0493_supplementary_table_5_suppst5.pdf-284-Unnamed_0; crc-23-0493_supplementary_table_5_suppst5.pdf-285-Unnamed_0
Genes (66): ABCE1, ABHD18, ADGRV1, AGGF1, ANAPC10, ANKRD33B, ANXA5, ARFIP1, ARLN, ASB5, C5orf63, CCDC112, CEP44, CMBL, DUSP7, EDIL3, ELOVL7, F2RL1, FBXO8, FHIP1A, GASK1B, GRM2, GRPEL2, HHIP, HMGB2, HPGD, HSPA4L, HTR4, ICE1, IL15, ITGA2, LMBRD2, MAD2L1, MAP9, MFSD8, MOCS2, MON1A, MST1R, NAA15, NDUFAF2, NDUFS4, NIPBL, NPY1R, NPY5R, OTUD4, PGGT1B, POC1A, PPM1M, PRDM9, PRMT9, PRRC1, RAD54L2, RANBP3L, RNF123, SAP30, SCGB3A2, SLC25A46, SPINK1, STARD4, TEX264, TMEM144, TMEM161B, TMEM184C, WDR41, WDR82, ZNF474

Column: crc-23-0493_supplementary_table_5_suppst5.pdf-286-Unnamed_0; crc-23-0493_supplementary_table_5_suppst5.pdf-287-Unnamed_0
Genes (64): ANKRA2, ANKRD55, ARSK, BMPER, CAGE1, CAMLG, CASP3, CCDC127, CDC20B, CFAP97, CGAS, CITED2, CMYA5, COG5, CREBRF, CSF2, DAGLB, DCBLD1, EGFLAM, ENPP6, ERAP1, ERAP2, FABP7, FOXQ1, GALNT10, GDF9, GFM2, GJB7, GPR85, GPX8, GRIK2, H2AC1, IL22RA2, LEAP2, MATCAP2, NSA2, PDSS2, PRIMPOL, PTTG1, RAET1E, RELL2, RHOBTB3, RICTOR, RP9, RPS14, SAMTOR, SAP30L, SERINC5, SFXN1, SHROOM1, SLC35A1, SLU7, STK17A, STXBP5, TBX20, TENT2, TERT, TIGD6, TLR3, TMEM200A, TRA2A, UBLCP1, UQCRQ, UTP15

Column: crc-23-0493_supplementary_table_5_suppst5.pdf-288-Unnamed_0; crc-23-0493_supplementary_table_5_suppst5.pdf-289-Unnamed_0
Genes (64): ADCY1, ALDH7A1, BRI3, C7orf57, C8orf48, CA3, CDCA7L, CDK5, CHMP4C, COL1A2, COX6C, CTHRC1, CTSB, DCAF13, DEFB1, DLC1, DNAAF5, ELAPOR2, EN2, FABP5, FASTK, FMC1, FOXK1, FZD6, GPR146, HEY1, HNF4G, INTS1, INTS8, IQUB, KCNK5, LMTK2, MED30, MICALL2, MIOS, NOS3, ORC5, OSGIN2, OSR2, OXR1, PEX2, PHAX, PHKG1, RAD21, SLC13A4, SLC25A32, SLC29A4, SLC30A8, SLC4A2, SP8, SPIDR, STEAP1, SUN1, SUN3, SYTL3, TAGAP, TMEM184A, TMUB1, TNFRSF11B, TP53INP1, USP49, YWHAZ, ZNF12, ZNF704

Column: crc-23-0493_supplementary_table_5_suppst5.pdf-290-Unnamed_0; crc-23-0493_supplementary_table_5_suppst5.pdf-291-Unnamed_0
Genes (66): ABCA1, ALDH1A1, ANKS6, AQP7, ATP7A, C8orf34, CARD19, CCDC171, CFAP47, CLDN3, CXorf58, CYBB, DYNLT3, FAM219A, FBP1, FREM1, FXN, GAPVD1, GEM, GKAP1, HDX, HGSNAT, HNRNPK, KDM1B, KIAA1958, KIF27, LETM2, MAMDC2, METTL27, METTL2B, MID1IP1, MYORG, NDUFB6, NFIL3, NIPSNAP3B, NOL6, NUDT2, OR1Q1, PDP1, PGAP4, PIGA, PSIP1, PTCHD1, QNG1, RASEF, RNF183, RPP25L, SHOC1, SNAPC3, SPMIP6, STRBP, SVEP1, SYK, TMC1, TMEM65, TMEM67, TMEM71, TRPV6, UBAP1, VEGFD, VIRMA, WASHC5, WNK2, ZHX1, ZMAT4, ZNF367

Column: crc-23-0493_supplementary_table_5_suppst5.pdf-292-Unnamed_0; crc-23-0493_supplementary_table_5_suppst5.pdf-293-Unnamed_0
Genes (65): ABRAXAS2, AQP3, ARF6, ARHGAP12, ATP5F1C, BEND7, BRWD3, CFL2, COMTD1, CRYL1, DACT1, DDIAS, DEPP1, DNAAF2, EML5, FAAH2, FAT3, FBXO33, GJB2, GTF2A1, HECTD2, HEPACAM, INPPL1, INTS6L, KBTBD6, KLHDC2, LRFN5, LRR1, MAGEC3, MELK, MICU2, NEMF, NOXRED1, NUDT5, OTUD1, OTX2, OXGR1, PCF11, PDZD8, PGM2L1, PHYHIPL, PIGO, PKNOX2, PRPF18, REEP3, RPL10L, RPL36AL, RPUSD4, SKA3, SLITRK5, SOHLH1, SPTSSA, SSX3, SSX5, STOML2, SUGT1, TAF3, TRMT10B, TTC8, VCP, VDAC2, WRN, ZCCHC24, ZNF22, ZNF503

Column: crc-23-0493_supplementary_table_5_suppst5.pdf-294-Unnamed_0; crc-23-0493_supplementary_table_5_suppst5.pdf-295-Unnamed_0
Genes (66): AGBL2, AK8, ANKRD2, ARHGAP42, ARHGEF40, BMS1, BORCS5, BTNL9, CASP7, CCDC186, CCDC38, CLMN, CPSF2, DDX21, DIPK1B, E2F7, ENOX2, ENTR1, FAM204A, FRAT1, FUNDC2, GFI1B, GHITM, HPRT1, HSPA12A, IFI27, IFI27L1, ISCA2, JCAD, LARGE2, METTL17, METTL3, MOAP1, NDRG2, NSD1, NSMF, OTOGL, PACSIN3, PIP4P1, PMPCA, PPP1R36, PRDX3, PSMC3, PTER, QSOX2, RAPSN, RET, RNASE7, SLC39A13, SLC39A2, SMCO2, SNAPC4, SPACA9, STK32C, STOX1, TC2N, TMEM52B, TRUB1, TSC1, TTC7B, UBTD1, VWA2, ZC3H11D, ZFYVE1, ZMYND19, ZNF219

Column: crc-23-0493_supplementary_table_5_suppst5.pdf-296-Unnamed_0; crc-23-0493_supplementary_table_5_suppst5.pdf-297-Unnamed_0
Genes (66): ABTB2, ADAMTS15, ALKBH3, AMN, AMOTL1, ANAPC16, API5, ARIH1, ARL5B, AVPR1A, BAG5, BORCS7, BRD7, BTRC, C2, CCT2, CEP295, CEP57, CKB, CLMP, COPS2, COX11, CUL5, CYYR1, DEPDC4, DNAAF8, DPCD, FAM227B, FBN1, FRS2, GABRB3, GLB1L3, GPR176, GPT2, HACD1, HIF1AN, HPS6, HTRA1, IKBIP, JAM3, LARP6, MYRFL, NDUFB8, NOLC1, PASD1, PCBD1, PLEKHF1, POLL, R3HCC1L, RAB8B, RPUSD2, SCN3B, SENP8, SGPL1, SMCO4, SMPD1, SPINT1, SPRED1, STXBP4, TAF1D, TCP11L2, TRMT61A, WBP1L, ZFYVE19, ZNF202, ZNF319

Column: crc-23-0493_supplementary_table_5_suppst5.pdf-298-Unnamed_0; crc-23-0493_supplementary_table_5_suppst5.pdf-299-Unnamed_0
Genes (65): A2ML1, AKIP1, APBB1, ATMIN, ATP9B, C11orf65, C16orf46, CCDC68, CDH16, CDYL2, CENPN, CFAP52, CIAO2B, CYB5A, CYB5R2, DCHS1, DENND2B, DRC10, GARRE1, HDGFL3, HSP90B1, IDH3A, IFTAP, ILK, LEO1, MAPK7, MCM7, MSS51, NDEL1, NDST2, NUDT13, OR2D2, PKD1L2, PPFIBP2, PRTG, RAG1, RIC3, RIMKLB, RNF169, RPL27A, RRAD, SEC11C, SERPINB7, SERPINB8, SYNPO2L, TAF10, TK2, TMED3, TMEM130, TMEM135, TMEM41B, TMX3, TPP1, TRIM44, TRIM66, TUB, USP54, WDR72, WDR88, WEE1, XRRA1, ZMAT1, ZNF143, ZNF3, ZSCAN21

Column: crc-23-0493_supplementary_table_5_suppst5.pdf-300-Unnamed_0; crc-23-0493_supplementary_table_5_suppst5.pdf-301-Unnamed_0
Genes (65): ACSM1, ANKDD1A, ANPEP, AP1G1, ATF7IP2, ATP23, B2M, BEX3, BLCAP, BMERB1, C18orf54, CATSPER2, CHP2, CIAO2A, CLPX, COG1, COXFA4L3, DCTN5, ELFN2, FAM111A, GLYATL1, GOLM2, KIF7, LDHAL6A, LDHD, MARF1, MESP1, MRPL16, MS4A14, MS4A7, MTMR10, MYO1A, NAB2, NAV2, NEMP1, NNMT, NYAP1, PATL1, PCLAF, PEX11A, PIP4K2C, PLEKHA7, PLIN1, PLK1, PPIB, RBPMS2, SAAL1, SCG5, SCNN1G, SERPINB12, SLFN5, STAT6, STX3, TAC3, TERF2IP, TMEM170A, TMPRSS5, TSC22D4, TVP23A, VPS39, YPEL4, YWHAB, ZBTB39, ZNF592, ZNF606

Column: crc-23-0493_supplementary_table_5_suppst5.pdf-302-Unnamed_0; crc-23-0493_supplementary_table_5_suppst5.pdf-303-Unnamed_0
Genes (65): ACAA2, ACSF2, AKTIP, ART5, ATP5MG, CCNDBP1, CDK12, CERCAM, CNPY4, COQ4, COQ7, CRK, DIS3L, DOLPP1, DPEP2, DUS2, DUSP18, EEIG1, ENDOG, ENGASE, EVA1C, FBXO22, GNGT2, GOLGA2, GPRC5B, HDHD2, IGF2, ISLR2, KATNAL2, MAP1A, MAPRE2, MBD6, MEI1, MS4A15, MYO5B, NKX3-1, NOD2, NUDT21, PBX3, PDIA3, PHB1, PIP5KL1, POP5, PRMT2IP, PRR15L, PRRX2, RCCD1, RNF214, SAMD14, SGSM1, SLC27A4, SMAD3, SNRPD1, SNX20, SP2, TBC1D16, TBC1D2B, TEF, TEPSIN, TGM6, TMEM92, TRUB2, UGT1A6, URM1, ZNF91

Column: crc-23-0493_supplementary_table_5_suppst5.pdf-304-Unnamed_0; crc-23-0493_supplementary_table_5_suppst5.pdf-305-Unnamed_0
Genes (67): ANKRD11, ANKRD33, AXL, CACNB3, CDC42EP5, CDT1, CORO6, CYP2S1, DHRS13, FN3K, GATAD2A, GPD1, GPX4, IRGQ, JSRP1, KLHL26, KMT2D, LAIR1, LAIR2, LALBA, LENG8, LPO, MIDN, MVD, NCKAP5L, NFKBID, NIBAN3, NLRP7, OR51B5, OR51I1, PPP2R3B, PROCA1, PROSER3, PRRT2, RAB4B, RAB8A, RHEBL1, RPL13, RRM1, RSKR, SERTAD3, SMG8, SPATA33, STIM1, TMC4, TMEM145, TP53I13, TPM4, TRAPPC2L, TRAPPC9, TRIM68, TTYH1, TUBA1A, TUBA1C, VKORC1, ZNF146, ZNF180, ZNF226, ZNF23, ZNF283, ZNF526, ZNF528, ZNF610, ZNF641, ZNF646, ZNF668, ZNF701

Column: crc-23-0493_supplementary_table_5_suppst5.pdf-306-Unnamed_0; crc-23-0493_supplementary_table_5_suppst5.pdf-307-Unnamed_0
Genes (65): ANGPTL4, ATP5PD, C19orf33, CD300A, CD300C, CD320, CDK2AP2, CHAF1A, CYB5D2, DAPK3, DNAAF3, EEF2, EVPL, GGT6, GLOD4, GPT, HDGFL2, HID1, HSD11B1L, IGFBP6, KIFC2, KLK1, KLK11, KLK13, KLK2, KLK4, KLK5, KLK6, KRT1, KRT80, LY6D, MGAT5B, MIS12, MRPL58, NDUFV1, NUDT8, NXN, OTUB1, PLIN4, PRDX2, PSCA, RCOR2, RILP, SEMA6B, SERPINF2, SLC33A2, SLC43A2, SPINT2, SPRYD3, SRP68, SRR, TK1, TLCD3A, TMC8, TMEM68, TMEM88, TRPV3, TSR1, UBXN6, WDR81, YIF1B, ZNF232, ZNF444, ZNF558, ZNF83

Column: crc-23-0493_supplementary_table_5_suppst5.pdf-308-Unnamed_0; crc-23-0493_supplementary_table_5_suppst5.pdf-309-Unnamed_0
Genes (65): ABCA3, ANKS3, ATG16L2, BATF2, BEST1, BSCL2, C2CD3, CASKIN1, CCDC88B, COPS6, CTNNB1, DDB1, DDIT4, DNASE1L2, E4F1, ECI1, ENTPD3, FADD, FAM234A, FTH1, GHDC, GLYCTK, GSDMA, HOOK3, KCNJ4, KCTD5, KIAA1586, KRT24, LMBRD1, LTBP3, MAP4K2, MAPK1IP1L, MLST8, NUDT16L1, PAFAH1B2, PBK, POLR2G, RAB26, RAB3IL1, RAB4A, RBPJ, RNF187, RPSA, SAC3D1, SACK1B, SCARA3, SCARA5, SDHAF2, SETD5, SF1, SLC22A11, SLC3A2, SPINDOC, SRRM2, THAP9, TRANK1, TTC21A, TTC39C, ULK4, VASN, VPS37C, VWCE, ZCCHC4, ZNF597, ZNF598

Column: crc-23-0493_supplementary_table_5_suppst5.pdf-310-Unnamed_0; crc-23-0493_supplementary_table_5_suppst5.pdf-311-Unnamed_0
Genes (64): ARF4, ATG4B, ATXN2L, BDKRB2, BMI1, BMP1, CAVIN2, CCDC110, CDC40, CDKN2AIP, COA6, COG7, COL3A1, CX3CR1, DEGS2, DNAJC7, DTYMK, FEN1, FILIP1L, FNTA, FOXI1, GNG4, H1-4, HEXIM2, HR, ING2, ING5, INSM2, IRF2, IRF2BP2, KCTD6, KIF5C, KLHL30, MFSD2A, MGAT2, MLKL, MMADHC, MOBP, MPLKIP, MTCL1, NKIRAS2, NT5DC2, PCMTD1, PDHB, PHYHIP, POLR2J3, POLR3D, PXK, RAB31, REEP4, RFWD3, SCN11A, SCNN1B, SERINC2, SNRNP48, STIP1, TAP1, THAP11, TNXB, TRAPPC11, TXNDC2, UBTD2, UQCC5, XIRP1

Column: crc-23-0493_supplementary_table_5_suppst5.pdf-312-Unnamed_0; crc-23-0493_supplementary_table_5_suppst5.pdf-313-Unnamed_0
Genes (65): ABHD15, ADAM9, AHCYL1, ANKRD49, ATOH8, AXIN2, C2orf68, CHTF8, CNNM3, DDX19A, DNAJC21, DYNLRB2, ENHO, FAM178B, FSTL5, GDNF, GFM1, GSTM4, IL12A, IL7R, INPP5D, LCMT2, LDLRAD4, LETM1, LRATD2, LRP1B, LRRC28, MAPDA, MAT2A, MUCL3, NDUFS5, NPNT, NSG1, PKIG, PLA2G4F, PPIP5K1, RNF181, SEMA4C, SHOX2, SLC16A4, SLC20A2, SLC35G2, SNTB2, STAT3, STX18, TCTN2, TET2, TMEM129, TMEM150A, TMEM208, TMEM223, TMUB2, TNIP2, TSPAN5, UGT3A2, USP39, VAMP5, VWA3B, WFDC12, ZBTB49, ZBTB5, ZNF30, ZNF507, ZNF608, ZSWIM1

Column: crc-23-0493_supplementary_table_5_suppst5.pdf-314-Unnamed_0; crc-23-0493_supplementary_table_5_suppst5.pdf-315-Unnamed_0
Genes (64): ACTBL2, ADRB2, AFAP1L2, APEX2, ASMTL, ATF5, ATP5ME, B3GALNT1, CA5B, CCDC126, CD2BP2, CEP120, CHST14, COL4A3, COMMD8, CPLX1, CPT1C, CSNK1G1, CXCL10, CXCL11, DHRSX, E2F6, EFNA1, FEM1B, GCSAML, HNRNPH1, HSPBAP1, IRS1, KLK7, LGALS9, LMAN2, MAP2K1, MECP2, MFF, MN1, NMD3, NPIPB12, NPIPB3, NSMCE1, ODAD2, PARM1, PCSK9, PPIC, PRELID1, PXDC1, RAB24, RAB3B, RGS14, ROR2, SH3TC2, SLC25A6, SLC50A1, SPRY3, STXBP6, TBC1D10B, THBS3, UBE2V2, UPF3A, UQCRFS1, VCX3A, XPO6, ZBTB43, ZNF354A, ZRSR2

Column: crc-23-0493_supplementary_table_5_suppst5.pdf-316-Unnamed_0; crc-23-0493_supplementary_table_5_suppst5.pdf-317-Unnamed_0
Genes (66): AGPAT2, ANTXR1, APLF, ARL13B, ASPSCR1, BNC1, BOLA2B, BUB1, C15orf40, CD52, CENPX, CHRNA5, CKAP2L, CLIC3, CLIC4, CNBP, COL22A1, CRADD, CRCT1, CT55, CXCL8, DCXR, DFFB, DTWD2, DUS1L, FASN, GPRIN1, GPS1, HEXD, HIC2, HINT1, HTRA4, IL1RAPL1, INO80E, KCNAB1, KCNK9, LRRC45, LUZP1, METTL15, MINAR1, MMGT1, MRPL1, MUC15, NFU1, PCBP1, PGM2, PLEKHA2, PTAFR, PTK2, PTPN9, RAMAC, RASSF6, RFNG, RGPD8, SCN9A, SIN3A, SLC33A1, SLC38A11, SNUPN, SPNS1, SPRR1A, SPRR1B, STK32A, TM2D2, ZEB2, ZNF280A

Column: crc-23-0493_supplementary_table_5_suppst5.pdf-318-Unnamed_0; crc-23-0493_supplementary_table_5_suppst5.pdf-319-Unnamed_0
Genes (65): ALCAM, AVEN, BRD3, BTD, CHD3, CNTROB, CTNND2, FOXD4, FRMPD4, GPR37L1, GUSB, HNRNPA3, HNRNPF, IFFO2, ITGAM, KCNAB3, KLF13, LDB2, LIMS1, MAP3K2, MUC3A, MYO7B, NIPA1, NLGN1, NLGN2, NRG4, NSG2, ONECUT1, OTUD3, OTUD7A, P2RY1, PCDH7, PUSL1, RAC3, REPS2, ROBO1, SF3B5, SIK2, SIMC1, SYAP1, TAPT1, TAS1R3, TIGD4, TM4SF1, TM4SF4, TMEM154, TMEM192, TMEM42, TOR1AIP2, TPST1, TRAPPC1, TRIM56, UBE2E1, UBE2E3, UGP2, WNT10B, YWHAG, ZFPM2, ZNF32, ZNF35, ZNF747, ZNF764, ZNF768, ZNF778, ZPLD1

Column: crc-23-0493_supplementary_table_5_suppst5.pdf-320-Unnamed_0; crc-23-0493_supplementary_table_5_suppst5.pdf-321-Unnamed_0
Genes (65): ADORA2B, ADPRM, ADRA1B, ANKK1, B3GNT2, CCDC144A, CD14, CDK1, CHRNB1, CMTM8, CRTAP, CST1, CST2, CST5, DENND5B, DNAJC18, ELP5, EMX2, FABP4, FABP6, FAM161A, FAXDC2, FOS, GABARAP, GLB1, GON7, GPRC5C, HARS1, KRT4, KRT6C, KRT78, KRT8, KRT86, LGALS9B, MGMT, NANP, NFRKB, NFXL1, NPAS2, PDCD6IP, PRDM10, PWWP2A, PYM1, RALGAPB, RIOX1, RNF150, SDR9C7, SEMA3E, SETMAR, SLC16A5, SLC23A1, SLC30A1, SMAD1, SPATA24, STX8, TCAF2, TMED10, TMEM182, UBB, USP38, USP47, USP50, ZNF212, ZNF282, ZNF804A

Column: crc-23-0493_supplementary_table_5_suppst5.pdf-322-Unnamed_0; crc-23-0493_supplementary_table_5_suppst5.pdf-323-Unnamed_0
Genes (64): ACYP2, AKAP13, ARL6IP1, ARMC10, ATF7, CAVIN4, CDCA4, CEL, CHCHD7, COMMD5, COX7B2, DLGAP1, ELOVL6, EMB, FOXA3, FOXN2, GPR27, GPR37, GSTA4, GTSF1, HSD17B13, HSPA4, IRF2BP1, IRX2, KBTBD2, KCNS3, KIAA0232, KIF5B, KISS1, KRT72, LMOD2, LONRF2, MSANTD4, MTSS1, NDUFA3, NUDCD2, NUDT9, OR10A3, OSCAR, PA2G4, PAQR8, PFKFB3, POLH, PPM1D, PSG6, RASA4B, RIOX2, RNF139, RNF34, RPS9, SDR16C5, SERPINB9, SMAGP, SOCS6, STAT2, TMC7, TMEM43, TRABD, TRIAP1, TSEN34, TTLL6, USP32, ZNF16, ZNF296

Column: crc-23-0493_supplementary_table_5_suppst5.pdf-324-Unnamed_0; crc-23-0493_supplementary_table_5_suppst5.pdf-325-Unnamed_0
Genes (65): ALK, ATP6V0E2, BBLN, C11orf24, C1GALT1C1, CANT1, CAVIN3, CDC42BPG, CHST11, DCDC1, DNAJC24, FAM241B, FEZ2, FPR1, FUT3, GAA, GIMAP8, HS6ST2, INSR, JAGN1, JUNB, KCNG3, KCNMB3, KYAT1, LRG1, LRRC8E, MFN1, MORN4, MTM1, NAIF1, NETO2, NPTX1, NRTN, NUDT6, OR1M1, PDGFD, PKHD1, PKIA, PLAC1, PRKCE, PYGO1, RBKS, SCAND1, SHCBP1, SOCS5, SOSTDC1, SOX7, TADA3, TANC2, TMEM126A, TMEM126B, TMEM37, TRIM8, TRMT61B, TSLIG3B, TSNARE1, UGT2B7, XKR6, ZDHHC16, ZNF160, ZNF415, ZNF439, ZNF440, ZNF672, ZNF692

Column: crc-23-0493_supplementary_table_5_suppst5.pdf-326-Unnamed_0; crc-23-0493_supplementary_table_5_suppst5.pdf-327-Unnamed_0
Genes (65): APLN, ASXL1, ATF7IP, BCL2L1, BPTF, CHD7, CLCN5, CLSTN1, COL24A1, CXXC5, DLK2, DSCAM, DSEL, ENC1, ESCO2, ETFDH, EXOSC1, FGA, GLOD5, HOPX, KRT13, KRT15, KRT19, KRT20, KRT27, KRT9, KSR2, LPAR3, LRRC8C, LRRC8D, LURAP1, MAP6, MCC, MROH2B, MRPL36, NAT1, NLRP5, P2RY6, PGAM1, PIK3CD, PLEKHG5, PLRG1, POLR1C, PPID, PTGER4, RGS19, RSL1D1, RXFP1, S100Z, SLC25A33, SPSB1, TBCA, TPPP, WIPF2, XAGE3, XAGE5, ZBTB26, ZIK1, ZNF274, ZNF318, ZNF524, ZNF561, ZNF562, ZNF581, ZNF584

Column: crc-23-0493_supplementary_table_5_suppst5.pdf-328-Unnamed_0; crc-23-0493_supplementary_table_5_suppst5.pdf-329-Unnamed_0
Genes (65): ADRA1D, AFG2B, ANKRD20A1, ANO5, ATPAF2, BCL2, CAMTA1, CFAP46, COL8A2, CTPS1, CYP4F11, DRC3, EIF2AK3, EPHX4, EXOSC10, FBXL14, FBXW10, FRMD5, GATM, GPHN, HDAC3, JMJD1C, KLF11, KNDC1, LAMB2, LGALS9C, LRRC15, MAL, METTL18, MLLT3, MRM3, NHLH1, OR52A5, ORMDL3, PAH, PPIH, PRNP, PTEN, PWWP2B, RAB33B, RHNO1, RNASEH1, RPS21, RPS7, RRM2, SCG2, SERF1A, SHLD1, SLFNL1, SMN1, SRGAP2C, SYNPO, TCEA2, THOP1, TLN2, TMEM51, TRAPPC12, TVP23B, USP19, ZNF217, ZNF540, ZNF554, ZNF556, ZNF57, ZNF570

Column: crc-23-0493_supplementary_table_5_suppst5.pdf-330-Unnamed_0; crc-23-0493_supplementary_table_5_suppst5.pdf-331-Unnamed_0
Genes (64): ABCG4, AFF1, AGXT, ALG14, ARNT2, BANP, BPGM, BSG, C2CD2L, C5orf34, CALB2, CARNS1, CEBPB, CERS6, CFAP53, CLEC7A, COPRS, COPS9, CXCR6, CYCS, DPAGT1, FGGY, FIBP, FRMD3, FUT9, GNB2, GNG12, GTPBP2, HINFP, ID4, IL16, IL17D, ISG20, KRCC1, MAB21L4, MACROD2, MALT1, MANEA, MBOAT1, MCRIP2, MOB3A, MRPL13, MTBP, MYOZ2, NME6, PAIP1, POP7, PPP1CA, PRSS27, RAB40A, RCAN2, SLC9C1, SLFN12, SPMIP9, SPTLC3, STARD5, SUCLG2, SYNPO2, TCEAL1, TEFM, TP53RK, TTC36, ZBTB35, ZNF24

Column: crc-23-0493_supplementary_table_5_suppst5.pdf-332-Unnamed_0; crc-23-0493_supplementary_table_5_suppst5.pdf-333-Unnamed_0
Genes (64): ADH6, AGAP5, ANKRD13D, CES2, CES3, CES4A, CFL1, CHCHD1, CORO1B, CYP7B1, DCP2, DHCR7, DMXL1, EFCAB12, EFEMP2, EGFL7, HCFC1, KRT2, LCLAT1, LRRC20, LVRN, METAP1D, MRGPRF, MRPL52, MUS81, MYD88, MYEOV, NAA16, NADSYN1, NBEA, NIPAL4, OR10W1, OVOL1, OXSR1, PDP2, PHF8, POFUT3, PSME3IP1, RAB43, RAD9A, RARG, RASGRP1, RNASEH2C, RND1, RPL38, SLC22A13, SLFN11, SMPDL3A, SNTG2, SNX32, SP3, SSH3, THEMIS, TMCC1, TMEM134, TMEM217, WASHC2C, XKR3, ZFAND4, ZMAT3, ZNF596, ZNF621, ZNF738, ZNG1A

Column: crc-23-0493_supplementary_table_5_suppst5.pdf-334-Unnamed_0; crc-23-0493_supplementary_table_5_suppst5.pdf-335-Unnamed_0
Genes (64): ABLIM3, ADAMTS20, ADCK5, ARV1, BNC2, CFAP184, CKS1B, COMMD1, COQ2, CST9, DAB1, DAG1, DCAKD, DMRT2, ESRRA, EVC2, FAM222B, GLRX, GOLGB1, GPR137, GRK2, GXYLT2, HECTD4, HPSE, HPSE2, HSPA6, IQCB1, IQCF1, KAT5, KCNK7, KDM2A, LIPM, LRRN3, MAB21L3, MAP3K11, MMRN2, MRPL57, MTX1, MZT2A, NAA20, NOC3L, OLR1, PARP14, PARP15, PLAC8L1, PPP1R3B, RAPH1, RELA, RHOD, SFT2D3, SLC2A14, SLC60A2, SNCG, STOX2, SYT12, TADA2B, TNKS, TRIB1, TRMT112, VANGL1, ZBTB21, ZNF449, ZNF483, ZNF680

Column: crc-23-0493_supplementary_table_5_suppst5.pdf-336-Unnamed_0; crc-23-0493_supplementary_table_5_suppst5.pdf-337-Unnamed_0
Genes (62): ADGRF3, AGFG1, AGR3, BCLAF3, CCDC106, CD7, CEP83, CHD2, CNP, DPY19L1, EHBP1L1, EIF1, EIF1AX, ENDOV, FKBP2, GMPPB, HAP1, HEG1, IHO1, JUP, LRFN4, MICOS10, MOB1B, MST1, MUC13, NABP1, NET1, NMNAT1, NUDT4, PC, PEAK1, PHC3, PLK3, PPP1R14B, PSMD1, PTPRM, RCE1, RNASE8, RNF213, RNF26, SAA1, SCAI, SLC19A1, SMARCC1, SNX33, SPMIP3, STAT5B, TDRD12, THAP2, TIGD3, TNFRSF10C, TNFRSF10D, TOMM20, TOP6BL, TOPAZ1, UQCRH, VEGFB, XCR1, ZNF417, ZNF622, ZNF791, ZNRD2

Column: crc-23-0493_supplementary_table_5_suppst5.pdf-338-Unnamed_0; crc-23-0493_supplementary_table_5_suppst5.pdf-339-Unnamed_0
Genes (61): ADCY6, ATP5MK, C1QTNF1, CBX2, CBY2, CCS, CD34, CEP19, CIMAP3, CTSF, CTU2, CYB561D1, DDX23, EXO1, FAM174A, FAM53A, FBXO45, GNG5, GOLIM4, GPR160, GSTA3, HOXB2, KICS2, KLHL15, LEMD3, LIG4, MGA, MSRB3, NWD2, PHLDA3, PIGG, PITPNA, PRPF8, RALGAPA1, RBM4, RBM4B, REP15, RGMB, SELP, SLC16A13, SLC25A30, SLC6A19, SLCO4C1, SNX31, SPTBN2, SWSAP1, TCAP, TENT5D, TLR1, TLR10, TLR6, TNK1, TRMT10C, UBXN2A, UQCC4, XXYLT1, ZBTB4, ZDHHC24, ZHX3, ZNF80, ZNHIT2

Column: crc-23-0493_supplementary_table_5_suppst5.pdf-340-Unnamed_0; crc-23-0493_supplementary_table_5_suppst5.pdf-341-Unnamed_0
Genes (64): ADGRE1, AKIRIN1, ANGEL2, ANKRD36C, ATP2A2, B4GAT1, BBS1, BRMS1, BTC, C12orf76, CATSPERD, CEP135, CNIH2, CNTNAP2, DENND4A, DENND6A, DNAH12, FAM241A, FGFBP3, FZD4, GALNTL6, GCSAM, GLMN, GOLT1A, GTF2IRD2B, HRAS, IL20RB, IQCK, KY, LARP7, LINGO2, MRPL11, MSL2, MYO1H, NDUFA11, NR1D2, ODAPH, PCP2, PDE12, PDZK1, PELI3, RAB1B, RESF1, RIN1, RPL15, RPL4, RSRC1, SH3PXD2B, SLC29A2, SLC60A1, SLCO2A1, SNAPC5, SRP72, STARD6, THAP6, TMEM167A, TMEM81, TRAM1L1, UGT8, WDR49, YIF1A, ZNF266, ZNF497, ZWILCH

Column: crc-23-0493_supplementary_table_5_suppst5.pdf-342-Unnamed_0; crc-23-0493_supplementary_table_5_suppst5.pdf-343-Unnamed_0
Genes (61): ABO, ARHGAP1, ASPHD1, ATG13, ATR, CADM2, CATSPER1, CCNE2, CD164L2, CENPS, CHST2, CKAP5, CSRP2, CST6, CTBP2, CTDSP2, DCTN2, DDIT3, DHX36, DOLK, DSG4, FAM131A, FBXW8, FUT1, GK5, GOLGA8A, GRAMD2A, HIGD2B, INHBC, KCTD13, KLC2, MARCKSL1, MED16, MICOS13, MISO1, MRPS22, PACS1, PARL, PCCA, PDIK1L, PHYHD1, PHYKPL, PSMD2, PTDSS2, SEZ6L2, SH3BP5L, SLC22A1, TP53I11, TRAF6, TVP23C, UBE2C, VCPIP1, VWA3A, WFDC5, YPEL2, ZDHHC14, ZG16, ZIC4, ZNF408, ZNF519, ZNF654

Column: crc-23-0493_supplementary_table_5_suppst5.pdf-344-Unnamed_0; crc-23-0493_supplementary_table_5_suppst5.pdf-345-Unnamed_0
Genes (58): ALG10B, AURKAIP1, BANF1, C11orf68, CCDC14, CCDC85B, CLCF1, CLTB, CTDNEP1, DRAP1, EIF1AD, EIF3F, ERCC4, FOSL1, GPR156, KDF1, LIPT2, LONRF3, LPL, LRTM3, MCTP1, MLXIP, MRPL48, MSRA, MTLN, NR2F1, NRIP3, P2RY2, PAAF1, POLD4, PPP2R2D, PRIMA1, PTPN2, QTGAL, RAB6A, RFESD, RMI2, RPS6KB2, RUVBL1, SART1, SCUBE2, SFN, SLC35E3, SMAD2, SUGCT, TBC1D10C, TMEM70, TMEM9B, TOM1L2, TOMM5, TTLL11, UBQLN3, UBQLNL, UCP2, UCP3, ZNF169, ZNF25, ZNF77

Column: crc-23-0493_supplementary_table_5_suppst5.pdf-346-Unnamed_0; crc-23-0493_supplementary_table_5_suppst5.pdf-347-Unnamed_0
Genes (59): A2M, ACBD7, ANAPC2, ARL4D, ATAD5, B3GALT6, B3GNT4, BAIAP2, CCDC57, CDC26, CHMP6, COX8A, CREG2, CRLF3, CRYBG2, CSTF3, DENND2C, DMRTA1, DOK7, EID2, EID2B, ETV4, FOXG1, GJC3, HSD11B2, IP6K1, KLHL38, LYSMD3, MBLAC2, MYPOP, NUPR1, ORAI3, PLEKHD1, PLEKHF2, RIMS2, RNPEP, RTTN, SLC35A4, SLC35G1, SMIM19, SPHK1, SSNA1, SWI5, TCP11L1, TMEM270, TMEM39A, TMPRSS7, TPRN, TSLIG1, TUBB6, UBE2O, UFSP1, UNC119B, YES1, ZDHHC21, ZNF135, ZNF404, ZNF613, ZSCAN2

Column: crc-23-0493_supplementary_table_5_suppst5.pdf-348-Unnamed_0; crc-23-0493_supplementary_table_5_suppst5.pdf-349-Unnamed_0
Genes (57): ACSF3, ANKLE2, B3GNT5, BASP1, BDNF, BOK, C8G, CCDC121, CDK5R1, CLK2, CNBD1, CNTD1, DCAF4L2, DIRAS1, DNAJC30, EFCAB5, FAM91A1, FOXL1, FUT2, GCNT4, GRIN1, KBTBD11, KCMF1, LMNB2, LPCAT4, LRRC37A, LRRC37A3, MAGEB6, MAMSTR, METRNL, MEX3C, MYO1D, PFN4, PHLDB3, PLAAT3, PNMA1, PRR15, PXMP2, RBIS, RMDN1, RNF152, RUFY1, SGF29, SLCO3A1, SPRYD4, SYNE3, TCEANC, TCERG1L, TCIM, TYMS, USF3, VPS37D, VSIG10, WDR25, WSB2, ZNF575, ZNF843
